Paper: PMC4489642
Gene lists read by software from the paper's tables and supplementary files (Rummagene). Names were converted to human gene symbols, whatever the organism studied; row order is not kept.

Column: pone.0131973.pdf-0-Symbol
Genes (6): CCL2, CSF1, CXCL10, SNAP25, CFB, CCL5
